Source: Rummagene, which extracts columns of genes from supplementary tables. Genes are given as human symbols even where the study used another organism, and not in the table's order.

Genes (19): SLC43A1, CPT1A, CLEC3B, PHGDH, NFIX, NOD2, PURA, SLC1A5, WARS1, SH2B2, BCL3, LRRC8D, PARP3, ABCG1, UAP1L1, PLAAT2, GALC, WEE1, SLC7A11
Column: 41467_2021_Article_27198.nxml--Unnamed_1
Caption: the overall meta-analysis, in which the CpG with the lowest p value was at SLC7A**1**  Genes having replicated CpG(s) associated with gene expression in whole blood or monocytes, with significant causal effects for urate or gout, associated with cardiometabolic traits, or annotated as a GWAS locus for urate or goutGeneLRRC8DNBPF20/PDZK1PHGDHSARSCLEC3BPARP3SLC2A9aSLC7A11PURALINC01512GARSSH2B2UAP1L1CPT1AHRASLS2SLC43A1WEE1GALCWARSNOD2BCL3NFIXSLC1A5ABCG1

Genes (74): FKBP5, ATF4, SLC1A5, NFIC, PURA, SLC7A11, ABCG1, ELP6, RCC2, P4HTM, PHGDH, MIDEAS, SCMH1, JDP2, TXNDC15, WEE1, SLC2A9, CDT1, FKBP10, FECH, NOTCH4, GPT2, TRAF2, WDR1, HK2, PARP3, SH2B2, HNRNPA1, RHBDL3, PDE6A, SLC43A1, LSM14A, SINHCAF, FAM117A, PRELP, PLEKHG2, HLA-E, TRA2B, PRMT1, ABHD15, TVP23A, NOD2, CDC42SE1, RPTOR, GALC, ITPKA, ANP32B, KRT7, KANK2, NFIX, KSR1, WARS1, NSD1, AKR1A1, HEXIM1, RPL18A, CEBPB, PAIP1, PPIF, CPT1A, SERPINA2, CTSD, PLAAT2, PRKAR1B, UAP1L1, COG2, SKI, LRRC8D, CCDC126, CLDN5, BCL3, XYLB, CLEC3B, ANKRD11
Column: 41467_2021_27198_MOESM4_ESM.xlsx-ST4_repl-Unnamed_3
Caption: The discovery analysis included up to **1**  Supplementary Data 1–22

Genes (59): SLC2A9, BCL3, CLDN5, NSD1, ABHD15, GPT2, HEXIM1, MIDEAS, TVP23A, SKI, ANKRD11, PRELP, P4HTM, GALC, PAIP1, FAM117A, SLC43A1, ANP32B, CDT1, NFIX, LRRC8D, NOTCH4, TXNIP, RPTOR, JDP2, SCMH1, SLC7A11, ABCG1, HK2, COG2, ELP6, PPIF, SH2B2, XYLB, PHGDH, ITPKA, UAP1L1, RHBDL3, ATF4, KANK2, WDR1, PLEKHG2, CPT1A, TRA2B, LSM14A, HLA-E, CCDC126, NOD2, NFIC, FECH, PDE6A, PRKAR1B, TXNDC15, SLC1A5, KSR1, KRT7, AKR1A1, FKBP5, RCC2
Column: 41467_2021_27198_MOESM4_ESM.xlsx-ST4_repl-Unnamed_6
Caption: The discovery analysis included up to **1**  Supplementary Data 1–22

Genes (23): TAF1D, PHGDH, HNRNPA1, ATF4, IGSF9B, SLC43A1, CEBPB, TRIM69, FECH, PRKAR1B, XYLT2, SLC7A11, RCC2, ALPG, SLC2A9, PRELP, SLC1A5, ELP6, TRA2B, IFT20, GPT2, WARS1, WDR1
Column: 41467_2021_27198_MOESM4_ESM.xlsx-ST5-Unnamed_3
Caption: The discovery analysis included up to **1**  Supplementary Data 1–22

Genes (23): SLC7A11, RXRB, DOT1L, ATF4, GALC, PHGDH, GATA2, RPL18A, LRRC8D, WDR4, ATP1B1, HLA-E, TRAF2, DYRK2, PLCL2, EML3, ANKRD11, VGLL4, TRA2B, OTUD7A, CEBPB, ELMO2, CDT1
Column: 41467_2021_27198_MOESM4_ESM.xlsx-ST6-Unnamed_3
Caption: The discovery analysis included up to **1**  Supplementary Data 1–22

Genes (9): MT2A, PIP5K1B, TBC1D28, PTPRN2, TRRAP, GMEB2, NF1, MGMT, SEMA4G
Column: 41467_2021_27198_MOESM4_ESM.xlsx-ST8-Unnamed_3
Caption: The discovery analysis included up to **1**  Supplementary Data 1–22

Genes (75): KANK2, PRELP, PRMT1, NSD1, TVP23A, SLC7A11, CEBPB, CPT1A, NFIX, PPIF, JDP2, LSM14A, PHGDH, PARP3, WEE1, RHBDL3, PURA, P4HTM, RPL18A, SH2B2, ELP6, PLAAT2, CDC42SE1, PDE6A, HLA-E, COG2, TXNDC15, WDR1, SCMH1, XYLB, CDT1, HK2, RPTOR, HEXIM1, KSR1, ABCG1, PLEKHG2, NOTCH4, SINHCAF, ABHD15, SERPINA2, GALC, KRT7, LRRC8D, PAIP1, FKBP10, SKI, ANKRD11, UAP1L1, MIDEAS, ATF4, SLC43A1, SLC2A9, BCL3, NBPF20, PRKAR1B, HNRNPA1, FAM117A, GPT2, ITPKA, WARS1, TRAF2, SLC1A5, ANP32B, CLDN5, RCC2, TRA2B, CLEC3B, CCDC126, FECH, AKR1A1, NFIC, FKBP5, NOD2, CTSD
Column: 41467_2021_27198_MOESM4_ESM.xlsx-ST9_h-Unnamed_3
Caption: The discovery analysis included up to **1**  Supplementary Data 1–22

Genes (16): NBPF20, UAP1L1, CLEC3B, PURA, LRRC8D, ABCG1, PHGDH, HNRNPA1, NSD1, NOD2, SLC1A5, SLC2A9, PARP3, NFIX, GALC, AKR1A1
Column: 41467_2021_27198_MOESM4_ESM.xlsx-ST14_exp-Unnamed_3
Caption: The discovery analysis included up to **1**  Supplementary Data 1–22

Genes (19): IGIP, WDR1, GALC, ABCG1, NOD2, CLEC3B, PAXX, UAP1L1, PARP3, PRELID1, TXNIP, SLC1A5, NFIX, NFE2, MUTYH, PHGDH, LRRC8D, PURA, SLC2A9
Column: 41467_2021_27198_MOESM4_ESM.xlsx-ST14_exp-Unnamed_9
Caption: The discovery analysis included up to **1**  Supplementary Data 1–22

Genes (6): WARS1, UAP1L1, PARP3, ABCG1, SLC1A5, PHGDH
Column: 41467_2021_27198_MOESM4_ESM.xlsx-ST15-Unnamed_3
Caption: The discovery analysis included up to **1**  Supplementary Data 1–22

Genes (7): SLC1A5, PHGDH, TFF3, UAP1L1, WARS1, PARP3, ABCG1
Column: 41467_2021_27198_MOESM4_ESM.xlsx-ST15-Unnamed_8
Caption: The discovery analysis included up to **1**  Supplementary Data 1–22

Genes (10): ABCG1, SLC43A1, SLC1A5, WEE1, SH2B2, NOD2, PHGDH, CPT1A, BCL3, SLC7A11
Column: 41467_2021_27198_MOESM4_ESM.xlsx-ST20-Unnamed_3
Caption: The discovery analysis included up to **1**  Supplementary Data 1–22

Paper: PMC8660809
